Paper: PMC6586630
Source: Rummagene, which extracts columns of genes from supplementary tables. Genes are given as human symbols even where the study used another organism, and not in the table's order.

Column: 41467_2019_10733_MOESM5_ESM.xlsx-Sheet1-SYMBOL
Caption: during hypervirulent CDI, we infected mice with the CDT expressing epidemic PCR-ribotype 027 strain, R2029**1**  Supplementary Data 1
Genes (370): A4GALT A4GNT ABAT ABCA12 ABCC3 ABCE1 ABCG2 ABI3BP ACER1 ACOT9 ACSL4 ACSS1 ACY3 ADAMTS4 ADCK5 ADM ADRA2A AHCYL2 ALDH1A1 ALDH1A3 ALDOB ALPL ANGPTL4 ANK3 ANLN ANXA1 ANXA3 ANXA8 AOC1 APOD AQP8 ARG1 ARHGEF19 ASNS ATAD2 ATP5PD BAZ1A BDKRB1 BMP8B BST1 BTC BTNL2 BUB1 BUB1B C1QTNF3 CALCRL CALML4 CAPN2 CARD14 CBS CCL11 CD14 CDC25C CEACAM18 CEMIP CENPE CENPH CENPI CEP55 CERS3 CHAF1A CHL1 CHP2 CHST4 CIDEB CITED2 CKAP2L CLDN15 CLDN4 CLEC4D CLEC4E CLIC5 CLYBL COL6A5 COX7A1 CP CPT1B CREB3L3 CRELD2 CRIP1 CRISPLD2 CRYL1 CTH CTPS1 CTSE CTSW CUTA CWH43 CX3CR1 CXCL10 CXCL5 CYP2W1 CYYR1 DBP DCXR DDIAS DDIT4 DGAT2 DHRS11 DHRS9 DIO1 DPEP1 DPYD DQX1 ECT2 EDN3 EGLN3 EHHADH ENPEP ENTREP1 EREG EXPH5 F13A1 FAHD1 FAR2 FAT4 FBXO25 FGFBP1 FGFRL1 FMNL2 FMO5 FPR2 GAL GAL3ST1 GAL3ST2 GALNT3 GBP3 GBP5 GBP7 GEMIN6 GFPT2 GJA1 GJB4 GLRX GNA14 GPT GREM1 GRPR GSTM2 GSTM3 H2AC11 H2AC21 HAO2 HELLS HEPACAM2 HHIP HIGD2A HILPDA HMMR HMOX1 HNF4G HPD HPGD HSD11B1 HSD3B2 HSPA4L HSPD1 HSPH1 HYKK ICAM1 IFI44 IGFBP3 IGFBP5 IGK IGSF10 IGSF23 IL1A IL1R2 IL33 IL4R INPP5J ISG15 ITGA2 ITGB6 JADE3 JAG1 KIF20B KIF23 KNL1 LAMA3 LAMC2 LBP LCN2 LIPG LMCD1 LOX LRRC19 LYVE1 MACC1 MAOA MAOB MARCKSL1 MCEE MCM5 MEP1A MEP1B MFAP4 MFSD2A MIER3 MLPH MMP10 MMP13 MMP28 MMP3 MMP8 MS4A10 MS4A18 MS4A7 MSR1 MTHFD2 MTMR7 NAPRT NCAPG NCAPG2 NDC1 NDC80 NEK2 NETO2 NEURL3 NHERF1 NHERF4 NOC4L NR1D1 NR1D2 NR3C2 NT5C1A NT5E NTS NUCB2 OAS2 OGN OSMR PAPLN PAPPA PAPSS2 PBK PDE8B PDK2 PDK4 PDZK1IP1 PFKFB3 PHLDB2 PI15 PIGR PITPNM3 PITX2 PLA1A PLA2G3 PLAT PLAUR PLEK2 PLGRKT PRAP1 PRC1 PRPS1 PRPSAP1 PRRG4 PRSS22 PSAT1 PTN PVR RAD51 RAD54L RASL11B RNF152 RPH3AL RPP30 RRM1 RRM2 S100A8 S100G SAA1 SCD SCIN SCN7A SCT SELENBP1 SELP SEMA6B SEMA7A SERPINE2 SH3BP4 SH3PXD2B SH3RF2 SHCBP1 SLC10A2 SLC10A5 SLC13A2 SLC15A3 SLC20A1 SLC26A1 SLC26A3 SLC27A2 SLC30A1 SLC34A2 SLC37A2 SLC39A10 SLC39A5 SLC43A3 SLC46A3 SLC4A11 SLC4A4 SLC51A SLC51B SLC5A8 SLC60A1 SLC6A14 SLC8A1 SLC9A2 SLC9A9 SLCO2A1 SLFN5 SMC2 SMIM24 SMOX SNCG SNX10 SPDL1 SPP1 ST3GAL4 ST3GAL5 STEAP4 STING1 STIP1 STK10 STOM SULT1A1 SULT1B1 SULT2B1 SYNE1 TARM1 TCEA3 TGM2 THBS1 THOP1 TIMP1 TIMP3 TINAGL1 TIPARP TLDC2 TLR8 TMEM171 TMEM236 TMEM252 TMT1B TNFAIP2 TNFRSF12A TNFRSF17 TNS4 TOM1 TOP2A TPX2 TRIM15 TRIM21 TRIP13 TRPA1 TRPM4 TSPAN12 TUBAL3 UCHL5 UGDH UPK1A USP18 USP2 VCAN VDR WFDC13 XCL1 ZBTB16 ZWILCH
